Gene lists read by software from the paper's tables and supplementary files (Rummagene). Names were converted to human gene symbols, whatever the organism studied; row order is not kept.

Genes (6): ATP9A SLC26A9 ATP12A SLC9A3 SLC8A3 MUC4
Column: v1.xml-Table_2-Genes_in_LD

Paper: PMC7855842
